Paper: PMC13723505
Source: Rummagene, which extracts columns of genes from supplementary tables. Genes are given as human symbols even where the study used another organism, and not in the table's order.

Column: 41368_2026_467_MOESM1_ESM.docx-3-Gene
Genes (15): ACLY, ACSS2, FASN, GAPDH, HMGCR, HMGCS1, LDLR, LSS, MVD, MVK, PCSK9, SCD, SLC25A1, SQLE, SREBF2
